Paper: PMC12366638
Gene lists read by software from the paper's tables and supplementary files (Rummagene). Names were converted to human gene symbols, whatever the organism studied; row order is not kept.

Column: oarrr-17-157.nxml-Table_1-Gene_Symbol
Genes (6): DDIT4, FBP1, HK3, SLC16A7, SLC2A3, VEGFA
